Paper: PMC12606726
Source: Rummagene, which extracts columns of genes from supplementary tables. Genes are given as human symbols even where the study used another organism, and not in the table's order.

Column: v1.xml-Table_1-Mutation
Genes (5): ASXL1, DNMT3A, JAK2, TET2, TP53
